Source: Rummagene, which extracts columns of genes from supplementary tables. Genes are given as human symbols even where the study used another organism, and not in the table's order.

Genes (281): UNC13D DRC5 CYP4A11 ITGA4 AARS1 SYK WIPF1 MEGF11 ERLIN1 ZEB2 AASS ADAM12 RNF2 HECA SLC11A2 NSUN2 ANO1 DENND1B AK3 PLPP1 ENDOG TF ABCG1 GAB2 CHAC1 ESYT2 SV2A REXO1 LLGL1 RHBDL3 MYO1D SARM1 MYC SVIL PGLYRP3 PAK1 STAM PACS2 FRYL WDR35 QPCT ARPC1A ADK HES1 CYRIB ROCK2 RRBP1 DOCK3 SHC1 ASAP2 BEST2 CREBRF UBAP1 VAMP2 CAPN9 FLI1 APC2 VCL RNASEL DUSP10 TMCC2 SLC39A13 PTPA TLR3 ARHGAP20 PER3 FLT1 RHOT1 SH3D19 TRAM1 ANXA11 SOCS4 SLC30A1 IQSEC1 SOX12 CD63 EGFL7 ACTB RAB6A MYLIP SLC22A4 CHTF18 RRAD DAB2IP ETV6 RELA MYL12A NEGR1 KEAP1 CKLF SLC17A5 PLEKHG2 PTPN21 ARSI MOV10 IGF1R PNLIPRP1 INSC DARS1 BBOX1 JOSD2 HSPA1A FHL2 PNLIP GPR84 CADM4 GNPAT IST1 FAM43A PIK3CD SERPINI1 CASP7 PGLYRP4 RAC1 HMGCS1 ANKS1B LARS1 HGS ARAP3 NFKBIA IRAK4 SERAC1 HMGCR ARHGEF16 SLC25A12 RAB11FIP4 RELB ABCC3 TACR3 PTPRB SHOC2 BTBD2 SERPINI2 FLNA POU3F2 VGLL4 TIMP2 ETNPPL PRKG2 TP53INP2 CYB561D2 TINAGL1 ABCG4 AGFG1 ZFP64 PIP5K1A ZFAND5 HSPB1 PDCD6IP SLC25A25 LDHA RSU1 NIPA2 PAPLN FERMT2 MYPN CAPSL ECT2 STRAP TECPR2 PPM1F TFPI2 TLN2 FAP DDHD2 FNDC3A NLGN2 CREB3L2 SLC9A9 PSPH CYTH1 GNAL VAT1 GNMT RPS6KB1 SPATA2 PLS3 BTAF1 HP ADAMTS9 STOML3 PRSS12 MID1IP1 ZNF704 ANO10 GALM XIAP LRRC38 RAB31 SLC6A9 COTL1 TRPA1 HES4 MTHFD2 GLCE UGCG GADD45G IL16 CARMIL1 BMX CD109 NFKB1 SMPD1 THAP5 MISO1 SLC46A1 DEGS2 DDC MSN WDR1 MROH1 SYDE1 KIF16B GCH1 FOSL2 PTGS2 CTSH SNX18 TRIAP1 PGLYRP1 PDIA6 BMPR1B CSAD LGALS9B JUN GFPT2 CTSG UBA5 FOXG1 OARD1 FIBCD1 TUBB6 PABPN1 ARHGEF6 FMN2 BAG3 SDR42E1 EIF4EBP2 GBF1 ARHGEF25 MYL6 IFRD2 ASPG REG1A TRAF6 MMP14 NFX1 EFHD2 CERS5 CAP1 GPSM2 CHDH SERPINH1 SLC16A10 ARHGAP17 PCYT1A CHMP2B KLF7 CAPZA1 AIFM3 PHLDB1 ITGB1 TPBGL INPP5F MBOAT2 ZFPM1 CHRD SV2C ADAM10 WFIKKN1 FAAH2 FMNL1 ELL2 LIMS1 ABCC4 GSTT2B GNS FAM89A SERHL2 AASDH NINJ1
Column: elife-23611-fig4-data3.xlsx-Human_Up-Unnamed_8
Caption: were identified by the DRSC Integrative Ortholog Prediction Tool (DIOPT) program, are provided in **Figure 4—source data 3**  Overall DIOPT analysis for differentially expressed genes.DOI: http://dx.doi.org/10.7554/eLife.23611.008

Genes (270): PTCHD3 CRHR2 OSTF1 EPHX1 GSTT2B SLC2A8 TBC1D19 TMEM138 ALDH5A1 CNTNAP2 SLC13A4 ADH5 HYI LIPT1 KLK3 ACSS2 TGFB3 ASAH2 EXO1 FRRS1 PRDX6 ZC3H6 USP31 CRY2 HEXA CHST11 CRYL1 DRGX ABCB4 TALDO1 UQCC6 ARSI ABCG1 MSRA GK DPM3 MOSPD2 PGP SEH1L MIOX CYB561 ABCA12 CRAT TMEM53 CYP27B1 GALK2 PDK3 PCYT1A UBA3 OPN4 PTGER3 KDM1B H2AC17 ZFHX4 AJM1 TIMELESS TREH MFSD6 FOXRED1 OAT SLC5A5 ACE SLC7A7 SAMD11 TNS3 NCAM1 CYP3A5 SNRNP25 SLC17A5 PRCP SLCO2B1 SEMA5A KCNJ12 SMPDL3B SLC35B4 CTRC HYKK REEP2 GALM HSD17B14 NUPR1 NPR1 MMD PNLIP CMAS NECAP2 ECE1 GLG1 RECK CTSF SLC45A2 MSTN PIK3AP1 ALDH2 DUOXA1 ABCB11 CYP24A1 TACR3 CHST6 LHX8 PIN4 NAGK L2HGDH CPB1 TANC2 DHTKD1 ATF7IP PTRH2 GLB1L PPIL3 CA7 ISLR2 ZFP62 HDAC6 SDR16C5 MTTP SOAT1 GCK TGM1 POR RASGEF1B FGGY ALDH6A1 AKR1B10 FLOT2 AGXT IGLON5 SLC6A8 CLCN2 ACACA RGN NPC2 PLCXD1 TLR3 MFSD11 MDGA2 IDH1 SLC22A16 NCKAP5 FADS1 BOK NLGN2 HSD17B11 PDXK ZNF503 SLC3A1 PGM1 RNF26 UGT1A1 DLX6 BMI1 LRP1 PDXP SLC2A6 ACAT1 CYP4V2 HPGD DNAAF1 RFNG ALDH7A1 HADHA SATB1 KCNAB2 MDH1 SLC36A3 UQCC5 MOV10 NIT2 CES1 NOTCH1 SLC26A11 PISD RTN4RL2 AKR1A1 CLIP2 UGT2B10 IMPA2 TNFRSF4 DNAAF2 DDO TKT SLC7A9 PEX6 ACSF2 FOXO4 SPA17 GGT1 RCHY1 FAHD1 GCAT CYP3A4 TRPV1 UGT1A3 ASNSD1 HSDL2 SULT4A1 GPR139 SLC6A2 GUSB SORD GOT1 CYB5R2 SLC7A1 INSRR CLEC4G ABHD3 FBLN2 SPON1 SLC22A2 KCNK4 IMPA1 TTPAL H2AC11 SLC12A2 KIAA0513 PLSCR1 MIMS2 ABCG2 LIPK ASMTL RPE HAO1 MINPP1 GLS ECE2 GLYCTK SNX17 SLC22A4 TBXAS1 KYAT3 DHRS7 PEPD AQP6 GRHPR ASL XDH MECOM GCDH PYCR1 C1S MAN2B1 ANGPTL5 IGF1R SLC51A ACO1 FAM13C ERMP1 ARL3 BKGD PKN2 SLC7A5 CHPF SCARB2 PNLIPRP2 RFK SPTBN5 CISD3 GLI2 RRAD BLVRB NAGLU MPPE1 CYP4A11 GULP1 PREP BUB3 ZFTRAF1 UGT2B15 MTHFD1 AOX1
Column: elife-23611-fig4-data3.xlsx-Human_Down-Unnamed_8

Genes (280): SPATA2 ERLIN1 ADK HMGCS1 FAM89A ARHGEF6 ZEB2 ANO1 ENDOG TRIAP1 IST1 ARHGEF16 PNLIP NFX1 AIFM3 WIPF1 MYPN LDHA SHC1 COTL1 MYL6 PTGS2 HP JUN EFHD2 TECPR2 DENND1B DDC FLI1 SERPINI2 TACR3 AK3 NLGN2 GAB2 ARAP3 SLC22A4 ARSI SV2A CHRD CTSH RAB31 PCYT1A SYDE1 REXO1 MYL12A CHTF18 UGCG RHBDL3 NFKB1 RSU1 RAB11FIP4 FERMT2 IRAK4 MYO1D CYP4A11 SLC46A1 TRAM1 GBF1 MSN RELA UBA5 HECA ADAMTS9 SLC25A12 PDCD6IP GSTT2B ADAM12 HMGCR VAMP2 VCL GLCE TPBGL VGLL4 SLC16A10 ANXA11 BMX CAP1 LARS1 CHDH PACS2 ECT2 TLN2 SNX18 SOX12 RRAD REG1A TFPI2 SVIL TP53INP2 THAP5 CYB561D2 CARMIL1 TLR3 SMPD1 SH3D19 GNAL PTPN21 RNF2 ITGA4 PRSS12 ABCC3 VAT1 TINAGL1 IQSEC1 LRRC38 FOSL2 PLS3 FLT1 PDIA6 ETV6 SOCS4 ADAM10 CTSG KIF16B PRKG2 ARPC1A AARS1 GALM DEGS2 DARS1 CAPN9 SARM1 PLEKHG2 SLC17A5 FAM43A SLC25A25 ASPG ZFP64 WDR1 STOML3 INSC GADD45G MROH1 ZNF704 WDR35 HSPA1A SERHL2 CAPZA1 SLC9A9 GPSM2 PGLYRP4 FOXG1 ARHGAP17 OARD1 ROCK2 TRAF6 LIMS1 FMNL1 JOSD2 SYK CERS5 PABPN1 EIF4EBP2 STRAP PPM1F CHMP2B PER3 PTPA PAK1 MEGF11 SLC11A2 XIAP PIP5K1A RELB AASS POU3F2 ZFAND5 KEAP1 ANKS1B IGF1R NSUN2 GNMT CASP7 CREB3L2 LGALS9B LLGL1 DOCK3 DAB2IP TRPA1 AASDH ABCG1 EGFL7 NFKBIA RPS6KB1 HES4 ZFPM1 FRYL RHOT1 ETNPPL BTBD2 FAP HES1 UBAP1 CD63 ITGB1 ANO10 DRC5 GCH1 SLC6A9 CYRIB HSPB1 BEST2 AGFG1 CYTH1 DDHD2 RAC1 GNPAT TUBB6 APC2 ASAP2 IFRD2 RRBP1 IL16 KLF7 BAG3 STAM MYC BMPR1B PGLYRP3 MTHFD2 MYLIP PHLDB1 ABCG4 SERAC1 PGLYRP1 NEGR1 CREBRF INPP5F NINJ1 CAPSL UNC13D CSAD SERPINH1 FAAH2 SERPINI1 ACTB ELL2 CADM4 ARHGEF25 FNDC3A MMP14 PNLIPRP1 RNASEL DUSP10 FLNA TIMP2 FIBCD1 QPCT NIPA2 GFPT2 PLPP1 ESYT2 SLC30A1 PAPLN BBOX1 SHOC2 CHAC1 MID1IP1 GNS TMCC2 ABCC4 MBOAT2 FMN2 RAB6A MOV10 PIK3CD WFIKKN1 ARHGAP20 CKLF SV2C MISO1 SDR42E1 CD109 BTAF1 FHL2 PTPRB GPR84 PSPH HGS SLC39A13
Column: elife-23611-table1-data1.xlsx-Human-Unnamed_1
Caption: various model organisms using DIOPT (DRSC Integrative Ortholog Prediction Tool) (Hu et al., 2011) (**Table 1—source data 1**)  Human HTML Annokey search results that include hyperlinks to NCBI Gene, GeneRIF and Pubmed databases.DOI: http://dx.doi.org/10.7554/eLife.23611.012

Genes (10): MYC JUN ITGA4 PAK1 TFPI2 FLNA RELA VCL RAC1 MMP14
Column: elife-23611.nxml--Unnamed_5
Caption: DE range from our primary START analysis shown in Figure 4b and Annokey analysis (**Table 1**)  Annokey analysis results of upregulated genes associated with glial membrane expansion and movement. (a) List of terms used in Annokey analysis. (b) Top ten hits associated with our Annokey key terms in Drosophila, mouse, and human. MMP-1/MMP-14 (red bold) is included in the top ten list for each species.DOI: http://dx.doi.org/10.7554/eLife.23611.01110.7554/eLife.23611.012Table 1—source data 1.Human HTML Annokey search results that include hyperlinks to NCBI Gene, GeneRIF and Pubmed databases.DOI: http://dx.doi.org/10.7554/eLife.23611.01210.7554/eLife.23611.013Table 1—source code 1.Drosophila HTML Annokey results, including hyperlinks to NCBI gene, GeneRIF, and PubMed databases.DOI: http://dx.doi.org/10.7554/eLife.23611.01310.7554/eLife.23611.014Table 1—source code 2.Mouse HTML Annokey results, including hyperlinks to NCBI Gene, GeneRIF,pu and PubMed databases.DOI: http://dx.doi.org/10.7554/eLife.23611.01410.7554/eLife.23611.015Table 1—source code 3.Human HTML Annokey results, including hyperlinks to NCBI Gene, GeneRIF, and PubMed databases.DOI: http://dx.doi.org/10.7554/eLife.23611.015GeneMMP14RAC1PAK1MYCRELAJUNITGA4TFPI2FLNAVCL

Paper: PMC5565368
